Paper: PMC9672087
Gene lists read by software from the paper's tables and supplementary files (Rummagene). Names were converted to human gene symbols, whatever the organism studied; row order is not kept.

Column: fvets-09-1034187.nxml--Unnamed_2
Caption: to disrupt or create TFBS using both JASPAR and PROMO online bioinformatics tools in **Table 1**  Putative transcriptional factor binding sites in the 5' non-coding region of porcine STAT3 geneE2F1E2F4E2F6-Pax-5p53RHOXF1GR-betaOTX1MAZ
Genes (6): OTX1, MAZ, RHOXF1, E2F1, E2F6, E2F4
